Gene lists read by software from the paper's tables and supplementary files (Rummagene). Names were converted to human gene symbols, whatever the organism studied; row order is not kept.

Genes (5): C3, C2, C4A, C6, C5
Column: 12893_2022_Article_1714.nxml--CEAP
Caption: surgical procedures, perioperative condition and follow-up data (the variables are shown in Tables 1, **2**)  Patient characteristics, postoperative PTS symptoms, perioperative conditions, deep vein anatomic conditions, surgery procedures and postoperative patency rates in 22 PTS patientsPFVC5C2C6C4C3C1

Paper: PMC9281057
